Paper: PMC12825565
Source: Rummagene, which extracts columns of genes from supplementary tables. Genes are given as human symbols even where the study used another organism, and not in the table's order.

Column: js9-112-0629.nxml-Table_1-Gene_symbol
Genes (6): C4A, FUT2, HLA-DMA, MMEL1, PRKD2, VARS2
